Source: Rummagene, which extracts columns of genes from supplementary tables. Genes are given as human symbols even where the study used another organism, and not in the table's order.

Genes (6): CYP24A1 CYP27B1 ESR1 PGF VDR VEGFA
Column: v1.xml-Table_2-Gene; v1.xml-Table_3-Unnamed_0

Paper: PMC6349226
